Gene lists read by software from the paper's tables and supplementary files (Rummagene). Names were converted to human gene symbols, whatever the organism studied; row order is not kept.

Genes (1070): ABCA1 ABCC8 ABHD1 ABITRAM ABLIM3 ABRAXAS1 ACKR3 ADAM11 ADAM19 ADAMTS12 ADAMTS15 ADAMTS6 ADAMTS7 ADAMTS9 ADAP2 ADCY7 ADD2 ADGRA2 ADGRF4 AFAP1 AFAP1L1 AFAP1L2 AGAP1 AGAP9 AGPAT4 AK5 AKNA ALDH1A3 ALMS1 ALOX5AP ALOXE3 ALPK2 ALS2 AMER1 AMH AMIGO2 ANKDD1A ANKRD13B ANKRD18A ANKRD23 ANKRD28 ANKRD29 ANKRD36 ANKRD36B ANKRD36C ANO9 ANPEP ANTXR1 ANXA10 ANXA6 AOC3 AP1S2 AP3M2 APBB1IP APLF APOBEC3B APOBEC3F ARAP3 ARHGAP31 ARHGAP33 ARHGEF26 ARL15 ARL17A ARL4C ARL6IP6 ARNT2 ARSI ASAP1 ASAP2 ASB1 ASB4 ASIC3 ASPNAT ATAD5 ATP10D ATP11C ATP2A3 ATP8B2 AUTS2 AXL B3GLCT BAAT BAHCC1 BAIAP2 BARD1 BARX1 BATF3 BAZ2B BBOF1 BCAP29 BCAT1 BCL2A1 BCL2L11 BICC1 BLOC1S3 BMAL2 BMERB1 BMF BMP2 BMPR2 BNC2 BRCA1 BRCA2 BRD3OS BRINP1 BRIP1 BTN2A2 BUB1B C12orf75 C14orf132 C19orf47 C1orf21 C3orf18 C6orf141 CACNA1G CACNB1 CACNB3 CACNG4 CACNG7 CACNG8 CADM1 CAMKK1 CAMSAP1 CARD11 CBLB CBS CCBE1 CCDC136 CCDC138 CCDC142 CCDC191 CCDC74A CCDC88A CCDC93 CCN4 CCNE2 CCP110 CD274 CD37 CD70 CDC42EP3 CDC6 CDCA7 CDH11 CDH19 CDH2 CDH4 CDH8 CDK20 CDK5R1 CDK6 CDKL5 CDR2 CENPP CENPU CENPV CEP164 CEP170 CEP68 CEP78 CFAP20DC CFAP53 CFLAR CGAS CGNL1 CHD5 CHN1 CHRFAM7A CHRNA7 CHST10 CHST14 CIP2A CKAP2L CLHC1 CLK1 CLMP CLN3 CLSPN CLTCL1 CMTM1 CMTM3 CNKSR2 CNKSR3 CNR1 CNTLN CNTNAP1 COCH COL11A1 COL15A1 COL16A1 COL1A1 COL27A1 COL4A1 COL4A2 COL4A6 COL5A1 COL6A1 COL6A2 COL7A1 CORO1A CPAP CPNE4 CPNE7 CRACD CREB3L2 CREB5 CRISPLD2 CRMP1 CRY1 CSDC2 CTHRC1 CTNNA2 CUL4B CWC22 CYP20A1 CYP27C1 D2HGDH DACT1 DAW1 DBF4B DCBLD1 DCDC2 DCLK2 DCUN1D2 DDX31 DENND2A DEPDC7 DFFB DGCR8 DGKD DGKE DGKH DHX33 DIDO1 DIO2 DIRAS1 DISC1 DLG2 DLX1 DNAH5 DNAH7 DNAI3 DNER DOCK10 DOCK2 DOCK3 DOCK6 DPY19L2 DPYSL3 DPYSL5 DRAM1 DRC3 DRD1 DSCC1 DSE DSEL DTL DTX3 DYNC2H1 DYRK2 DYSF DZIP1L E2F7 E2F8 ECHS1 EDIL3 EDN2 EDNRA EEPD1 EFCAB13 EFHD1 EFHD2 EFNB2 EFNB3 EFR3B EHD3 EHMT1 EIF4A1 ELK3 EMB EME1 EMILIN2 EMP3 ENDOD1 ENDOV ENO3 EPB41L2 EPC2 EPHA4 EPHA5 EPHB2 EPHX4 ERCC4 ESAM ETNK2 ETS1 EVA1A EYA4 F2R F2RL1 FAAP24 FABP5 FAM161A FAM171A1 FAM43B FAM86B1 FANCE FANCG FAT3 FAT4 FAXC FBF1 FBXL7 FBXO15 FBXO32 FBXO4 FBXO41 FBXO48 FBXO5 FBXW10 FBXW10B FERMT2 FGD1 FGF12 FGFBP3 FHL1 FHOD3 FIGN FIGNL1 FJX1 FKBP11 FKBP7 FLRT2 FMN2 FMNL3 FNIP1 FOSL1 FOXF2 FOXL2 FOXL2NB FOXP1 FRMD4A FRMD5 FRMD6 FRRS1L FRYL FSCN1 FSD1 FSD1L FSTL1 FZD2 FZD7 FZD8 G0S2 GAB1 GABRA5 GALNT13 GALNT16 GALNT18 GALNT5 GATA3 GBX2 GCNA GEN1 GFRA1 GINS4 GJC1 GLI2 GLIPR1 GLIPR2 GLS GMEB1 GNB4 GNG2 GNG4 GNRH1 GOLGA6L9 GOLGA8A GOLGA8H GOLGA8N GPAT3 GPC6 GPR135 GPR161 GPR176 GPR27 GPR75 GPRASP2 GPRC5B GRAMD2B GREB1L GREM1 GRIN2B GSDME GTF3C4 GVQW3 GXYLT2 HAPLN3 HAS2 HAS3 HASPIN HAUS2 HDAC4 HDAC5 HDGFL3 HDX HECW2 HELLS HERC5 HHIP HIP1 HIPK2 HIVEP3 HJURP HLA-A HMCN1 HMGA2 HOMER1 HOXD10 HPGD HRH1 HSD11B1 HSD17B14 HSF2BP HTR1D HYCC1 ICA1L IDNK IFFO1 IFFO2 IFNE IFT70A IGDCC4 IGF1R IGF2BP2 IGFBP4 IGFBP7 IGFL2 IGFL3 IGFL4 IGFLR1 IL11 IL12A IL17RD IL1R1 IL31RA IL33 IL3RA IL4R IL7R INA ING3 INHBA INIP INKA2 INPP5E INSYN2A INSYN2B IQCJ-SCHIP1 IRX5 ITGA10 ITGA11 ITGA2B ITGA3 ITGA4 ITGAM ITGAV ITGB3 ITGB6 ITPR2 ITPRIP IVNS1ABP JADE1 JAG1 JAK1 JAM3 JARID2 JCAD JPH2 KCNAB3 KCNG3 KCNH1 KCNIP2 KCNJ6 KCNMA1 KCNQ5 KDELR3 KDM1B KHK KIAA1549L KIAA1958 KIF18B KIF26A KIF3C KIF5C KIRREL1 KIRREL3 KLF11 KLF12 KLF7 LAMA3 LAMA4 LAMC3 LARGE1 LARGE2 LBH LCAT LCLAT1 LCORL LHFPL6 LHX1 LHX2 LIMD2 LIMS1 LIMS2 LINGO1 LMO3 LOXL2 LOXL4 LRRC3 LRRC37A2 LRRC46 LRRC8C LRRCC1 LRRK1 LSM11 LTBP1 LTBP2 LTBP4 LYPD1 LYSMD4 MACROH2A2 MAGEE1 MAP1A MAP1LC3A MAP3K14 MAP4K4 MAP6 MAP7D2 MAPKBP1 MARCHF1 MARCHF4 MBOAT2 MCAM MCM10 MCM2 MCM5 MCM6 MCM7 MCM9 MDGA1 MDH1B MED12L MED26 MEIOC MELK MERTK MEX3A MEX3B MFGE8 MGARP MGAT3 MGAT5B MICAL1 MICAL2 MICAL3 MKLN1 MME MMP2 MMS22L MN1 MNMIP1 MOB3B MOK MOXD1 MPDZ MPP1 MRC2 MRPS5 MSANTD2 MSC MSH6 MSI1 MTNR1A MYBL1 MYH10 MYH9 MYL9 MYOCD MYOM3 N4BP2 NAGK NAP1L3 NAV1 NAV2 NAV3 NBPF14 NBPF20 NBPF9 NCR3LG1 NCS1 NDRG4 NDST1 NECTIN3 NEDD4 NEK10 NEK6 NEMP1 NETO2 NEXN NFE2L3 NFKBIZ NGEF NHEJ1 NHS NID1 NID2 NINL NIPAL4 NKAIN4 NLGN2 NLGN3 NLRC5 NOD1 NOTCH2NLC NPC1 NPC2 NPHP1 NPIPB13 NPIPB5 NPNT NPTX1 NR4A3 NRCAM NREP NRG1 NRIP3 NRP1 NRP2 NRXN3 NSG1 NT5DC3 NT5E NTRK3 NUAK1 NUDT11 NXPE3 OBI1 OBSCN ODAD4 ODF2 OLFM1 OLFML2A OLFML3 ORC6 OSBPL6 OSR1 OXCT1 OXTR P2RX4 P2RY11 P2RY2 P3H2 P4HA3 PABPC1L PABPC4L PACSIN3 PADI3 PALD1 PALLD PALM2AKAP2 PALM3 PANX1 PAQR8 PARD3 PASK PAX6 PBX3 PCDHB13 PCDHGA1 PCDHGA7 PCOLCE PDCD1LG2 PDE11A PDE4A PDGFD PDZD4 PEAK1 PEAR1 PEG10 PER3 PGAP1 PGBD1 PGGHG PGM2L1 PGS1 PHC1 PHF2 PHLDA1 PHLDB1 PIGW PIK3AP1 PILRB PJVK PKMYT1 PKN3 PLCD4 PLCG1 PLCL2 PLCXD2 PLEKHA7 PLEKHG5 PLEKHG6 PLEKHO1 PLPP3 PMEPA1 POGLUT2 POGLUT3 POLE POLE3 POLQ POLR1G POPDC1 PORCN POU6F1 PPP1R26 PRDM1 PRDM15 PRELID2 PRKCA PRKCE PRKD3 PROCA1 PRR11 PRTG PRXL2C PSTK PTBP2 PTBP3 PTGER4 PTK7 PTPN13 PTPN14 PTPRE PTPRJ PTPRN2 PXDN PXYLP1 PYGO1 QSOX2 QTGAL RAB23 RAB39A RAB3B RAB42 RABL2A RAD18 RAD51D RAI14 RASAL2 RASEF RASGRF2 RASSF10 RASSF2 RASSF5 RBM14-RBM4 RBM20 RBM44 RBMS3 REEP2 REL RELB RELL1 REV1 REXO5 RFC3 RFLNB RFXAP RGPD8 RGS11 RGS12 RGS20 RGS3 RHBDF2 RHBDL3 RHEBL1 RIF1 RLF RMI2 RNF121 RNF144A RNF157 RNFT1 ROR1 RSKR RTL5 RTL8B RTN2 RTN4R RTN4RL1 RUNX2 RYR3 SACS SALL2 SAMD15 SCAI SCG5 SCHIP1 SCN1B SCN8A SCN9A SCNN1D SDAD1 SDK1 SEC14L1 SEC61A2 SECISBP2 SEMA3C SERPINB7 SERPINE1 SERPINE2 SFMBT2 SFRP4 SGCD SGSM3 SH2B3 SH3BP4 SH3RF3 SHANK3 SHC3 SHC4 SHROOM1 SIM2 SIRPA SLAMF7 SLC12A8 SLC16A2 SLC1A4 SLC26A1 SLC29A1 SLC2A6 SLC34A3 SLC35F3 SLC47A1 SLC4A8 SLC6A17 SLC7A1 SLC8A1 SLC9B2 SLFN11 SLFNL1 SLIT3 SMAD7 SMC2 SMC6 SMG1 SMYD5 SNAI2 SNAP25 SNX30 SOCS2 SOX4 SPARC SPEG SPOCD1 SPOCK1 SRGAP2 SRGAP2C SRRM3 SSH1 ST3GAL3 ST6GAL2 STAMBPL1 STARD13 STARD9 STAT5A STK10 STK17B STK38L STRADA STRIP2 STXBP5 SUSD1 SUSD5 SYDE1 SYNDIG1 SYNE1 SYNE4 SYNJ2 SYNM SYT11 SYT15B TADA2A TAF4B TAGLN TANC2 TBC1D8 TBCE TBX1 TBX20 TBX3 TCF19 TCF4 TCF7L1 TCTN2 TECPR1 TENM2 TENM3 TET1 TET3 TEX15 TFCP2L1 TGFB1I1 TGFB2 TGFBI TGFBR1 THBD THBS1 THY1 TIAM2 TICRR TIGD1 TIMP2 TJP1 TLE4 TLN2 TMCC2 TMEM132A TMEM245 TMEM44 TMEM51 TMEM59L TMEM80 TMOD2 TMTC1 TNC TNFAIP3 TNFAIP6 TNFRSF11A TNFRSF19 TNFRSF25 TNFRSF9 TNIK TNRC6C TOP2A TOP3A TPM1 TPST1 TRAF2 TRAF5 TRAM2 TRIM59 TRIM9 TRIML2 TRIO TRPA1 TRPC1 TRPV1 TSC1 TSHZ3 TSPAN18 TSPAN2 TSPAN5 TSPYL2 TSPYL4 TTLL7 TUB TUBA1A TUBB6 TUBD1 TWIST1 TYMP U2AF1 UAP1L1 UBASH3B UGCG UGT1A9 UHRF1 USP31 USP37 USPL1 VANGL2 VASH1 VASH2 VAT1 VAV2 VCL VGLL3 VIM VLDLR WDPCP WDR17 WDR76 WDR97 WEE1 WIPF1 WNT5A WRAP53 XRCC2 XYLT1 ZBED2 ZBED5 ZBTB26 ZBTB34 ZBTB43 ZBTB6 ZBTB8A ZC3H12B ZC4H2 ZDHHC11 ZEB1 ZEB2 ZFHX4 ZFP14 ZFP28 ZFP30 ZFP36L1 ZGPAT ZGRF1 ZHX3 ZMAT4 ZMIZ1 ZNF10 ZNF107 ZNF112 ZNF124 ZNF141 ZNF169 ZNF202 ZNF256 ZNF280C ZNF300 ZNF324 ZNF331 ZNF354C ZNF365 ZNF367 ZNF417 ZNF425 ZNF43 ZNF430 ZNF431 ZNF443 ZNF462 ZNF469 ZNF483 ZNF484 ZNF566 ZNF569 ZNF572 ZNF573 ZNF582 ZNF594 ZNF608 ZNF611 ZNF620 ZNF675 ZNF696 ZNF708 ZNF711 ZNF714 ZNF724 ZNF772 ZNF778 ZNF827 ZNF850 ZNF853 ZNF892 ZSWIM3 ZYG11A
Column: 41419_2026_9078_MOESM9_ESM.xlsx-DEG-up-Gene_id

Genes (1071): ABCA1 ABCC8 ABHD1 ABITRAM ABLIM3 ABRAXAS1 ACKR3 ADAM11 ADAM19 ADAMTS12 ADAMTS15 ADAMTS6 ADAMTS7 ADAMTS9 ADAP2 ADCY7 ADD2 ADGRA2 ADGRF4 AFAP1 AFAP1L1 AFAP1L2 AGAP1 AGAP9 AGPAT4 AK5 AKNA ALDH1A3 ALMS1 ALOX5AP ALOXE3 ALPK2 ALS2 AMER1 AMH AMIGO2 ANKDD1A ANKRD13B ANKRD18A ANKRD23 ANKRD28 ANKRD29 ANKRD36 ANKRD36B ANKRD36C ANO9 ANPEP ANTXR1 ANXA10 ANXA6 AOC3 AP1S2 AP3M2 APBB1IP APLF APOBEC3B APOBEC3F ARAP3 ARHGAP31 ARHGAP33 ARHGEF26 ARL15 ARL17A ARL4C ARL6IP6 ARNT2 ARSI ASAP1 ASAP2 ASB1 ASB4 ASIC3 ASPNAT ATAD5 ATP10D ATP11C ATP2A3 ATP8B2 AUTS2 AXL B3GLCT BAAT BAHCC1 BAIAP2 BARD1 BARX1 BATF3 BAZ2B BBOF1 BCAP29 BCAT1 BCL2A1 BCL2L11 BICC1 BLOC1S3 BMAL2 BMERB1 BMF BMP2 BMPR2 BNC2 BRCA1 BRCA2 BRD3OS BRINP1 BRIP1 BTN2A2 BUB1B C12orf75 C14orf132 C19orf47 C1orf21 C3orf18 C6orf141 CACNA1G CACNB1 CACNB3 CACNG4 CACNG7 CACNG8 CADM1 CAMKK1 CAMSAP1 CARD11 CBLB CBS CCBE1 CCDC136 CCDC138 CCDC142 CCDC191 CCDC74A CCDC88A CCDC93 CCN4 CCNE2 CCP110 CD274 CD37 CD70 CDC42EP3 CDC6 CDCA7 CDH11 CDH19 CDH2 CDH4 CDH8 CDK20 CDK5R1 CDK6 CDKL5 CDR2 CENPP CENPU CENPV CEP164 CEP170 CEP68 CEP78 CFAP20DC CFAP53 CFLAR CGAS CGNL1 CHD5 CHN1 CHRFAM7A CHRNA7 CHST10 CHST14 CIP2A CKAP2L CLHC1 CLK1 CLMP CLN3 CLSPN CLTCL1 CMTM1 CMTM3 CNKSR2 CNKSR3 CNR1 CNTLN CNTNAP1 COCH COL11A1 COL15A1 COL16A1 COL1A1 COL27A1 COL4A1 COL4A2 COL4A6 COL5A1 COL6A1 COL6A2 COL7A1 CORO1A CPAP CPNE4 CPNE7 CRACD CREB3L2 CREB5 CRISPLD2 CRMP1 CRY1 CSDC2 CTHRC1 CTNNA2 CUL4B CWC22 CYP20A1 CYP27C1 D2HGDH DACT1 DAW1 DBF4B DCBLD1 DCDC2 DCLK2 DCUN1D2 DDX31 DENND2A DEPDC7 DFFB DGCR8 DGKD DGKE DGKH DHX33 DIDO1 DIO2 DIRAS1 DISC1 DLG2 DLX1 DNAH5 DNAH7 DNAI3 DNER DOCK10 DOCK2 DOCK3 DOCK6 DPY19L2 DPYSL3 DPYSL5 DRAM1 DRC3 DRD1 DSCC1 DSE DSEL DTL DTX3 DYNC2H1 DYRK2 DYSF DZIP1L E2F7 E2F8 ECHS1 EDIL3 EDN2 EDNRA EEPD1 EFCAB13 EFHD1 EFHD2 EFNB2 EFNB3 EFR3B EHD3 EHMT1 EIF4A1 ELK3 EMB EME1 EMILIN2 EMP3 ENDOD1 ENDOV ENO3 EPB41L2 EPC2 EPHA4 EPHA5 EPHB2 EPHX4 ERCC4 ESAM ETNK2 ETS1 EVA1A EYA4 F2R F2RL1 FAAP24 FABP5 FAM161A FAM171A1 FAM43B FAM86B1 FANCE FANCG FAT3 FAT4 FAXC FBF1 FBXL7 FBXO15 FBXO32 FBXO4 FBXO41 FBXO48 FBXO5 FBXW10 FBXW10B FERMT2 FGD1 FGF12 FGFBP3 FHL1 FHOD3 FIGN FIGNL1 FJX1 FKBP11 FKBP7 FLRT2 FMN2 FMNL3 FNIP1 FOSL1 FOXF2 FOXL2 FOXL2NB FOXP1 FRMD4A FRMD5 FRMD6 FRRS1L FRYL FSCN1 FSD1 FSD1L FSTL1 FZD2 FZD7 FZD8 G0S2 GAB1 GABRA5 GALNT13 GALNT16 GALNT18 GALNT5 GATA3 GBX2 GCNA GEN1 GFRA1 GINS4 GJC1 GLI2 GLIPR1 GLIPR2 GLS GMEB1 GNB4 GNG2 GNG4 GNRH1 GOLGA6L9 GOLGA8A GOLGA8H GOLGA8N GPAT3 GPC6 GPR135 GPR161 GPR176 GPR27 GPR75 GPRASP2 GPRC5B GRAMD2B GREB1L GREM1 GRIN2B GSDME GTF3C4 GVQW3 GXYLT2 HAPLN3 HAS2 HAS3 HASPIN HAUS2 HDAC4 HDAC5 HDGFL3 HDX HECW2 HELLS HERC5 HHIP HIP1 HIPK2 HIVEP3 HJURP HLA-A HMCN1 HMGA2 HOMER1 HOXD10 HPGD HRH1 HSD11B1 HSD17B14 HSF2BP HTR1D HYCC1 ICA1L IDNK IFFO1 IFFO2 IFNE IFT70A IGDCC4 IGF1R IGF2BP2 IGFBP4 IGFBP7 IGFL2 IGFL3 IGFL4 IGFLR1 IL11 IL12A IL17RD IL1R1 IL31RA IL33 IL3RA IL4R IL7R INA ING3 INHBA INIP INKA2 INPP5E INSYN2A INSYN2B IQCJ-SCHIP1 IRX5 ITGA10 ITGA11 ITGA2B ITGA3 ITGA4 ITGAM ITGAV ITGB3 ITGB6 ITPR2 ITPRIP IVNS1ABP JADE1 JAG1 JAK1 JAM3 JARID2 JCAD JPH2 KCNAB3 KCNG3 KCNH1 KCNIP2 KCNJ6 KCNMA1 KCNQ5 KDELR3 KDM1B KHK KIAA1549L KIAA1958 KIF18B KIF26A KIF3C KIF5C KIRREL1 KIRREL3 KLF11 KLF12 KLF7 KLHL23 LAMA3 LAMA4 LAMC3 LARGE1 LARGE2 LBH LCAT LCLAT1 LCORL LHFPL6 LHX1 LHX2 LIMD2 LIMS1 LIMS2 LINGO1 LMO3 LOXL2 LOXL4 LRRC3 LRRC37A2 LRRC46 LRRC8C LRRCC1 LRRK1 LSM11 LTBP1 LTBP2 LTBP4 LYPD1 LYSMD4 MACROH2A2 MAGEE1 MAP1A MAP1LC3A MAP3K14 MAP4K4 MAP6 MAP7D2 MAPKBP1 MARCHF1 MARCHF4 MBOAT2 MCAM MCM10 MCM2 MCM5 MCM6 MCM7 MCM9 MDGA1 MDH1B MED12L MED26 MEIOC MELK MERTK MEX3A MEX3B MFGE8 MGARP MGAT3 MGAT5B MICAL1 MICAL2 MICAL3 MKLN1 MME MMP2 MMS22L MN1 MNMIP1 MOB3B MOK MOXD1 MPDZ MPP1 MRC2 MRPS5 MSANTD2 MSC MSH6 MSI1 MTNR1A MYBL1 MYH10 MYH9 MYL9 MYOCD MYOM3 N4BP2 NAGK NAP1L3 NAV1 NAV2 NAV3 NBPF14 NBPF20 NBPF9 NCR3LG1 NCS1 NDRG4 NDST1 NECTIN3 NEDD4 NEK10 NEK6 NEMP1 NETO2 NEXN NFE2L3 NFKBIZ NGEF NHEJ1 NHS NID1 NID2 NINL NIPAL4 NKAIN4 NLGN2 NLGN3 NLRC5 NOD1 NOTCH2NLC NPC1 NPC2 NPHP1 NPIPB13 NPIPB5 NPNT NPTX1 NR4A3 NRCAM NREP NRG1 NRIP3 NRP1 NRP2 NRXN3 NSG1 NT5DC3 NT5E NTRK3 NUAK1 NUDT11 NXPE3 OBI1 OBSCN ODAD4 ODF2 OLFM1 OLFML2A OLFML3 ORC6 OSBPL6 OSR1 OXCT1 OXTR P2RX4 P2RY11 P2RY2 P3H2 P4HA3 PABPC1L PABPC4L PACSIN3 PADI3 PALD1 PALLD PALM2AKAP2 PALM3 PANX1 PAQR8 PARD3 PASK PAX6 PBX3 PCDHB13 PCDHGA1 PCDHGA7 PCOLCE PDCD1LG2 PDE11A PDE4A PDGFD PDZD4 PEAK1 PEAR1 PEG10 PER3 PGAP1 PGBD1 PGGHG PGM2L1 PGS1 PHC1 PHF2 PHLDA1 PHLDB1 PIGW PIK3AP1 PILRB PJVK PKMYT1 PKN3 PLCD4 PLCG1 PLCL2 PLCXD2 PLEKHA7 PLEKHG5 PLEKHG6 PLEKHO1 PLPP3 PMEPA1 POGLUT2 POGLUT3 POLE POLE3 POLQ POLR1G POPDC1 PORCN POU6F1 PPP1R26 PRDM1 PRDM15 PRELID2 PRKCA PRKCE PRKD3 PROCA1 PRR11 PRTG PRXL2C PSTK PTBP2 PTBP3 PTGER4 PTK7 PTPN13 PTPN14 PTPRE PTPRJ PTPRN2 PXDN PXYLP1 PYGO1 QSOX2 QTGAL RAB23 RAB39A RAB3B RAB42 RABL2A RAD18 RAD51D RAI14 RASAL2 RASEF RASGRF2 RASSF10 RASSF2 RASSF5 RBM14-RBM4 RBM20 RBM44 RBMS3 REEP2 REL RELB RELL1 REV1 REXO5 RFC3 RFLNB RFXAP RGPD8 RGS11 RGS12 RGS20 RGS3 RHBDF2 RHBDL3 RHEBL1 RIF1 RLF RMI2 RNF121 RNF144A RNF157 RNFT1 ROR1 RSKR RTL5 RTL8B RTN2 RTN4R RTN4RL1 RUNX2 RYR3 SACS SALL2 SAMD15 SCAI SCG5 SCHIP1 SCN1B SCN8A SCN9A SCNN1D SDAD1 SDK1 SEC14L1 SEC61A2 SECISBP2 SEMA3C SERPINB7 SERPINE1 SERPINE2 SFMBT2 SFRP4 SGCD SGSM3 SH2B3 SH3BP4 SH3RF3 SHANK3 SHC3 SHC4 SHROOM1 SIM2 SIRPA SLAMF7 SLC12A8 SLC16A2 SLC1A4 SLC26A1 SLC29A1 SLC2A6 SLC34A3 SLC35F3 SLC47A1 SLC4A8 SLC6A17 SLC7A1 SLC8A1 SLC9B2 SLFN11 SLFNL1 SLIT3 SMAD7 SMC2 SMC6 SMG1 SMYD5 SNAI2 SNAP25 SNX30 SOCS2 SOX4 SPARC SPEG SPOCD1 SPOCK1 SRGAP2 SRGAP2C SRRM3 SSH1 ST3GAL3 ST6GAL2 STAMBPL1 STARD13 STARD9 STAT5A STK10 STK17B STK38L STRADA STRIP2 STXBP5 SUSD1 SUSD5 SYDE1 SYNDIG1 SYNE1 SYNE4 SYNJ2 SYNM SYT11 SYT15B TADA2A TAF4B TAGLN TANC2 TBC1D8 TBCE TBX1 TBX20 TBX3 TCF19 TCF4 TCF7L1 TCTN2 TECPR1 TENM2 TENM3 TET1 TET3 TEX15 TFCP2L1 TGFB1I1 TGFB2 TGFBI TGFBR1 THBD THBS1 THY1 TIAM2 TICRR TIGD1 TIMP2 TJP1 TLE4 TLN2 TMCC2 TMEM132A TMEM245 TMEM44 TMEM51 TMEM59L TMEM80 TMOD2 TMTC1 TNC TNFAIP3 TNFAIP6 TNFRSF11A TNFRSF19 TNFRSF25 TNFRSF9 TNIK TNRC6C TOP2A TOP3A TPM1 TPST1 TRAF2 TRAF5 TRAM2 TRIM59 TRIM9 TRIML2 TRIO TRPA1 TRPC1 TRPV1 TSC1 TSHZ3 TSPAN18 TSPAN2 TSPAN5 TSPYL2 TSPYL4 TTLL7 TUB TUBA1A TUBB6 TUBD1 TWIST1 TYMP U2AF1 UAP1L1 UBASH3B UGCG UGT1A9 UHRF1 USP31 USP37 USPL1 VANGL2 VASH1 VASH2 VAT1 VAV2 VCL VGLL3 VIM VLDLR WDPCP WDR17 WDR76 WDR97 WEE1 WIPF1 WNT5A WRAP53 XRCC2 XYLT1 ZBED2 ZBED5 ZBTB26 ZBTB34 ZBTB43 ZBTB6 ZBTB8A ZC3H12B ZC4H2 ZDHHC11 ZEB1 ZEB2 ZFHX4 ZFP14 ZFP28 ZFP30 ZFP36L1 ZGPAT ZGRF1 ZHX3 ZMAT4 ZMIZ1 ZNF10 ZNF107 ZNF112 ZNF117 ZNF124 ZNF141 ZNF169 ZNF202 ZNF256 ZNF280C ZNF300 ZNF324 ZNF331 ZNF354C ZNF365 ZNF367 ZNF417 ZNF425 ZNF43 ZNF430 ZNF431 ZNF443 ZNF462 ZNF469 ZNF483 ZNF484 ZNF566 ZNF569 ZNF572 ZNF573 ZNF582 ZNF594 ZNF608 ZNF611 ZNF620 ZNF675 ZNF696 ZNF708 ZNF711 ZNF714 ZNF724 ZNF772 ZNF778 ZNF827 ZNF850 ZNF853 ZSWIM3 ZYG11A
Column: 41419_2026_9078_MOESM9_ESM.xlsx-DEG-up-GeneSymbol

Genes (1186): A1CF A4GALT ABCA12 ABCA7 ABCA8 ABCC6 ABCC9 ABCD1 ABCG1 ABCG2 ABLIM1 ABLIM2 ACADL ACADS ACBD4 ACO2 ACOX2 ACSL4 ACSL5 ACSM3 ACSS2 ACYP2 ADAM12 ADAM15 ADAMTS1 ADD3 ADGRF1 ADGRG1 ADGRV1 ADH6 ADM ADORA1 AFF2 AGFG2 AGR2 AGTRAP AHR AKAP6 AKR1A1 AKR1B10 AKR1C1 AKR1C3 AKR1C8 ALB ALDH1A1 ALDH2 ALDH3A1 ALDH6A1 ALDOA ALDOC ALKBH7 ALS2CL ALX1 AMN1 AMOTL1 ANG ANGPT1 ANK3 ANKRD1 ANKRD2 ANKS4B ANO8 ANXA1 ANXA13 AOX1 AP1M2 APEH APOH APOLD1 AQP3 AQP7 ARAP2 ARFGEF3 ARHGAP24 ARHGAP26 ARHGAP28 ARHGDIB ARHGEF16 ARHGEF2 ARHGEF5 ARL14 ARL4D ARRB1 ARRDC4 ASAH1 ASS1 ATG4D ATOH8 ATOSA ATOSB ATP5F1B ATP5ME ATP5MG ATP5MJ ATP5MK ATP6V0A4 ATP6V0B ATP6V0C ATP6V1G2 ATP8A1 AVPI1 B3GNT3 BACE2 BACH1 BAMBI BBLN BBS12 BCAS1 BCHE BCKDHB BCL2L15 BCL6 BCO2 BDKRB2 BFSP1 BICDL1 BIN1 BKGD BLNK BLVRB BNIP3 BOLA1 BRI3 BSPRY BTC C10orf90 C18orf32 C1QL3 C1orf115 C1orf116 C1orf56 C21orf91 C2CD2L C3 C4BPA C4BPB C5 C5AR2 C6orf132 C9orf152 CA11 CA12 CA2 CA9 CAB39L CABCOCO1 CABYR CACNA1D CACNA2D3 CACNB4 CADM3 CALCRL CAMK2N1 CAPN5 CAPN8 CARD6 CASP1 CASP4 CASP9 CASTOR2 CAT CATSPERB CCDC149 CCDC33 CCDC38 CCDC51 CCDC68 CCDC69 CCL20 CCN5 CCNDBP1 CCNG2 CCPG1 CD14 CD151 CD38 CD55 CD63 CDA CDC42BPG CDC42EP1 CDC42SE2 CDCA7L CDH1 CDH17 CDK5 CDKN1A CDKN1B CDKN1C CDKN2C CDR2L CDS1 CEACAM1 CEACAM5 CEACAM6 CEBPA CEMIP CERK CES1 CES3 CFAP126 CFB CFD CFH CFHR1 CFHR3 CFI CGN CHCHD10 CHEK2 CHGB CHL1 CHMP4C CHP1 CHRM3 CKMT1A CKMT1B CLCN2 CLEC2B CLMB CLMN CLPP CLTB CLU CNFN CNTN1 CNTNAP2 CNTNAP3B COBL COL4A3 COMTD1 COPE COQ9 CORO2A COX14 COX17 COX5A COX6B1 COX6C COX7A2 COX7B COX7C COX8A COXFA4L3 CP CPE CPEB4 CPLX2 CPS1 CPT2 CPTP CPVL CRACDL CRB1 CRB3 CREB3L4 CREBL2 CRIP1 CRIP2 CRISP3 CRLS1 CRYAB CRYBG1 CRYL1 CSF2RA CST1 CSTA CSTB CTBS CTSC CTSD CTSF CTSO CTSS CTTNBP2 CXADR CXXC4 CXXC5 CYB5A CYB5D2 CYBA CYC1 CYCS CYGB CYP1B1 CYP2S1 CYP39A1 CYP4F11 CYP4F12 CYSTM1 DAP DCAF11 DCAF12 DCTN6 DDAH1 DDC DDIT4L DDR1 DECR1 DEFB1 DENND11 DENND1C DENND2D DEPTOR DGAT1 DHCR24 DHRS1 DHRS2 DHRS7B DKK1 DLD DLG3 DMKN DMRTA1 DMTN DNAJB9 DNAJC30 DNM2 DNPH1 DPM3 DSCAML1 DTX4 DUSP1 DUSP10 DUSP16 DUSP23 DUSP4 DUSP6 DUSP8 DVL1 DXO DYNLRB1 ECI1 EDARADD EEF1A2 EFNA1 EFNB1 EGF EGFL7 EGLN3 EGR1 EHF ELAPOR1 ELF3 ELMO1 ELOVL3 EMC6 EML2 EMP2 EN2 ENPEP ENTPD2 EPB41L4A EPCAM EPHA1 EPHA7 EPHB6 EPHX1 EPSTI1 ERBB3 ERBB4 ERRFI1 ESRP1 ESRRA ETFBKMT ETFRF1 ETHE1 ETV4 EVA1C EXOC3L4 EXOSC5 EYS F11R F13B F2 F5 F7 FA2H FAAH2 FAM107B FAM110C FAM131B FAM13A FAM156A FAM174A FAM50B FBLN5 FBXO2 FBXO8 FBXW2 FCGBP FCSK FETUB FGA FGB FGFBP1 FGFR2 FGFR3 FGG FGL1 FIBCD1 FILIP1 FIS1 FLRT3 FLYWCH2 FMO4 FMO5 FOLR1 FOS FOSB FOXA1 FOXD2 FOXO4 FRAT2 FRK FRMD3 FRMD4B FRY FTL FURIN FXYD2 FZD4 GABARAPL1 GABARAPL2 GABRA3 GAL3ST1 GALNT3 GALNT4 GALNTL6 GAREM1 GARIN5A GATD3 GATM GBP2 GBP3 GCAT GCH1 GCNT2 GDA GDF15 GDPD5 GFER GGCX GJB1 GJB2 GLRB GLRX GLUD2 GLUL GMDS GNG11 GNPTG GOT1 GPR108 GPR141 GPR160 GPR37 GPRC5A GPX1 GPX2 GPX3 GRAMD1C GRAMD2A GRAMD4 GRB7 GRHL1 GRHL3 GSDMC GSKIP GSN GSTA1 GSTA2 GSTK1 GSTM4 GTPBP1 GUCY1A2 H1-2 H2AC6 H4C8 HAGH HAL HAO1 HBEGF HDAC9 HES1 HEXIM1 HEXIM2 HGD HGF HHEX HHIPL2 HIBADH HID1 HIGD1A HIGD2A HILPDA HKDC1 HLA-C HLA-DMB HMGN3 HMGN5 HNF4G HNMT HOOK1 HOXB8 HOXC13 HPD HPX HSBP1L1 HSCB HSPA1B HSPA1L HSPB8 HTATIP2 HTR1B HYAL1 ICA1 ID1 ID4 IDH2 IDH3A IER2 IER3 IER5L IFI27 IFI35 IFI6 IFIH1 IFIT1 IFIT2 IFITM2 IGFBP1 IGFBP2 IGFBP5 IGSF8 IKZF2 IL18 IL1R2 IL20RB IL22RA2 ING4 INHBB INSL4 IRF2BP1 IRF6 IRS2 ISG20 ITGB2 ITGB4 ITIH2 ITIH5 JADE2 JAK2 JHY JUNB JUP KAZALD1 KBTBD3 KCNB1 KCNE3 KCNJ16 KCNJ2 KCNK3 KCNK5 KCNN4 KCNT2 KCNV1 KCP KIAA0040 KIAA0513 KIAA1217 KIF13B KLC4 KLF2 KLF8 KLRC2 KNDC1 KNG1 KRT10 KRT18 KRT19 KRT4 KRT6A KRT8 LACTB2 LAMB3 LAMTOR5 LANCL1 LBP LCN2 LCP1 LDHD LFNG LGALS3 LGALS3BP LGR4 LGR6 LGSN LHX8 LHX9 LIFR LIMA1 LIMK1 LIPE LIPH LLGL2 LMF2 LMO7 LMTK3 LOC128125822 LONRF3 LRAT LRATD2 LRG1 LRP10 LRPAP1 LRRC66 LSM10 LSR LXN LY6E LYSMD1 MAGEA3 MAGEA6 MAGI3 MAL2 MAMLD1 MAN2B1 MANSC1 MAOA MAP1LC3C MAP2 MAP2K3 MAP3K1 MAP3K5 MAPK4 MAPRE3 MARCHF9 MARCOL MARK1 MARVELD3 MAST4 MAT1A MB MCF2L MCRIP2 ME1 MED16 MEGF9 MFAP5 MGAM MGAT4A MGLL MGMT MGST2 MGST3 MIA2 MICOS10 MIF MILR1 MISP MISP3 MKNK2 MLLT3 MLXIPL MMP24OS MMP28 MMP7 MPC1 MPC2 MPG MPI MPP7 MPZL2 MPZL3 MRAP2 MRPL36 MRPL43 MRPS18A MSLN MSRB1 MST1R MSX2 MUC1 MUC13 MUC16 MUC5AC MUC5B MUCL3 MXI1 MYCBP MYCL MYDGF MYEOV MYH14 MYLIP MYO18A MYO1D MYO5B MYO5C MYOM2 MYORG NAALADL2 NAMPT NAXE NCALD NCAM1 NCKAP5L NCKIPSD NCMAP NCOA7 NDRG1 NDUFA1 NDUFA11 NDUFA2 NDUFA3 NDUFAF3 NDUFB10 NDUFB5 NDUFS2 NDUFS5 NDUFS6 NDUFS7 NECAB3 NECTIN4 NET1 NFS1 NHERF2 NHP2 NIBAN1 NIPAL3 NME2 NMNAT2 NOMO2 NOSTRIN NOX1 NPL NPY1R NR0B1 NR1H4 NR2F2 NR4A1 NR4A2 NRG4 NTS NUDT8 NUPR1 NYAP1 OAF OAS1 OGDH OLAH OLFML1 OMA1 ONECUT2 OPN3 OR51E1 ORAI3 OSCP1 OSGIN1 OSGIN2 OSR2 P2RY1 PAIP2 PALMD PANK1 PAPSS2 PARM1 PARP9 PAX7 PBXIP1 PCCB PCDH10 PCDH7 PCDHA12 PCDHAC1 PCMTD1 PCSK9 PDCD4 PDE3A PDE4DIP PDHB PDK4 PDLIM1 PDLIM5 PDZK1 PDZK1IP1 PECAM1 PECR PET100 PEX11A PGK1 PGPEP1 PI3 PIGP PIM3 PIP PITPNC1 PITX1 PKIB PKP2 PKP3 PLA2G4A PLAAT4 PLAUR PLCD3 PLCH1 PLCXD3 PLD1 PLEKHF2 PLEKHH2 PLIN1 PLLP PLPPR2 PLS1 PLSCR4 PLXNA2 PLXNB1 PLXND1 PNPLA2 PNPLA4 PODXL2 POF1B POLD4 POLR2L PPARGC1A PPBP PPIC PPL PPM1L PPOX PPP1R1C PPP1R35 PRDX5 PRELID1 PRR15 PRR15L PRR5L PRRG4 PRSS3 PRUNE2 PSAPL1 PSG4 PSMB10 PSMB8 PSME1 PTAFR PTGR2 PTGS1 PTGS2 PTK2B PTPMT1 PTPRB PTS PYM1 QPRT RAB15 RAB17 RAB1B RAB20 RAB26 RAB32 RAB37 RAB3A RAB3D RAB3IP RAB5IF RABGGTA RABL3 RAET1E RAET1G RALGAPA2 RAP1GAP RAPGEF5 RAPH1 RARRES1 RASL11A RASSF6 RASSF9 RBFOX3 RBP4 RDH10 RDH13 RELL2 RERG RGCC RGL1 RGS14 RHOBTB1 RHOBTB3 RHOF RHOU RHOV RIMKLA RINL RIPK4 RNASE4 RNF123 RNF144B RNF212 RNF43 RNF44 RORC RPS10-NUDT3 RPS6KA2 RPUSD1 RREB1 RTN4RL2 RUMY1 RYR2 S100A14 S100A16 S100A4 S100A6 S100A9 S100P SAA1 SACK1A SACK1E SACK1H SAMD12 SAT1 SCARA3 SCARA5 SCEL SCNN1A SCOC SDCBP2 SDF2L1 SDHD SDR42E1 SDSL SELENBP1 SELENOK SELENOP SEMA3B SEMA3D SEMA3F SEMA4G SENP8 SERINC2 SERINC5 SERPINA1 SERPINA6 SERPINB1 SERPINB3 SERPINB8 SERPINF2 SERPINI1 SESN3 SFTPD SGPP2 SGSM1 SH3BGRL2 SH3PXD2A SH3TC2 SHC1 SHROOM3 SIDT1 SLAIN1 SLC10A1 SLC12A2 SLC15A2 SLC16A4 SLC16A6 SLC16A7 SLC18B1 SLC1A1 SLC1A2 SLC22A23 SLC23A2 SLC25A1 SLC25A5 SLC25A6 SLC27A2 SLC29A2 SLC29A3 SLC2A13 SLC2A3 SLC39A8 SLC40A1 SLC41A2 SLC41A3 SLC44A3 SLC44A5 SLC45A1 SLC46A3 SLC48A1 SLC4A11 SLC5A9 SLC67A1 SLC7A2 SLC7A7 SLC7A8 SLCO1B1 SLCO1B3 SLCO2B1 SLITRK6 SLPI SMARCD3 SMIM26 SMOC1 SNCA SNCG SNTB1 SORBS1 SORL1 SOWAHB SOX6 SOX9 SPACA9 SPAG4 SPATA17 SPATA31H1 SPATA6L SPDEF SPINK13 SPINT1 SPINT2 SPNS2 SPP1 SPRY3 SPRY4 SPTLC3 SPTSSA SPTSSB SPX SRGAP3 SRGN SSH3 SSR4 ST3GAL1 ST3GAL5 ST6GALNAC1 ST8SIA4 STARD10 STC1 STEAP1 STEAP2 STK31 STMN2 STN1 STS SULT2B1 SUPT4H1 SUSD4 SVEP1 SYBU SYNGR2 SYNGR3 SYNPO2 SYVN1 TAF13 TAPBPL TBC1D10A TBC1D30 TBC1D8B TBX19 TC2N TCAF1 TCN1 TCN2 TENT5A TESC TF TFAP2C TFPI TFPI2 TGFA THEM5 THTPA TIGD2 TIMM10 TJP3 TLE2 TLE5 TLE6 TLR1 TLR3 TLR5 TM4SF20 TM4SF4 TM7SF2 TMC4 TMC5 TMC6 TMC8 TMCO4 TMEM139 TMEM141 TMEM147 TMEM169 TMEM187 TMEM205 TMEM230 TMEM45A TMEM59 TMEM81 TMEM92 TMPRSS15 TMT1A TMT1B TMTC2 TNFSF10 TNFSF13 TNFSF15 TNNC1 TNS2 TOMM7 TOX3 TP53I11 TP53INP2 TPCN1 TPD52L1 TPRG1 TRABD TRAPPC14 TRIB1 TRIM2 TRIM22 TRIM29 TRIM31 TRIM8 TRPT1 TSC22D1 TSPAN13 TSPAN7 TTC39A TTC39B TTC39C TTC9 TTLL6 TXNIP TXNRD2 UBA7 UBL5 UBXN10 UCP2 UGT1A6 UGT1A7 UGT2B15 UGT2B4 UNC13A UNC13D UPK1B UPK3B UQCR10 UQCR11 UQCRB UQCRQ USH1C VAMP8 VAV1 VAV3 VEGFB VEPH1 VIL1 VPS51 VSIG10L VSIR VSTM2L VTN VWA5A VWA7 WBP2 XBP1 XK YDJC YIPF1 ZBTB7B ZC3H12A ZFP36 ZHX2 ZNF205 ZNF219 ZNF385A ZNF467 ZNF579 ZNF581 ZNF616 ZNF703 ZNF704 ZNF718 ZNF862 ZNF879 ZSWIM1
Column: 41419_2026_9078_MOESM9_ESM.xlsx-DEG-down-Gene_id

Genes (1188): A1CF A4GALT ABCA12 ABCA7 ABCA8 ABCC6 ABCC9 ABCD1 ABCG1 ABCG2 ABLIM1 ABLIM2 ACADL ACADS ACBD4 ACO2 ACOX2 ACSL4 ACSL5 ACSM3 ACSS2 ACYP2 ADAM12 ADAM15 ADAMTS1 ADD3 ADGRF1 ADGRG1 ADGRV1 ADH6 ADM ADORA1 AFF2 AGFG2 AGR2 AGTRAP AHR AKAP6 AKR1A1 AKR1B10 AKR1C1 AKR1C3 AKR1C8 ALB ALDH1A1 ALDH2 ALDH3A1 ALDH6A1 ALDOA ALDOC ALKBH7 ALS2CL ALX1 AMN1 AMOTL1 ANG ANGPT1 ANK3 ANKRD1 ANKRD2 ANKS4B ANO8 ANXA1 ANXA13 AOX1 AP1M2 APEH APOH APOLD1 AQP3 AQP7 ARAP2 ARFGEF3 ARHGAP24 ARHGAP26 ARHGAP28 ARHGDIB ARHGEF16 ARHGEF2 ARHGEF5 ARL14 ARL4D ARRB1 ARRDC4 ASAH1 ASS1 ATG4D ATOH8 ATOSA ATOSB ATP5F1B ATP5ME ATP5MG ATP5MJ ATP5MK ATP6V0A4 ATP6V0B ATP6V0C ATP6V1G2 ATP8A1 AVPI1 B3GNT3 BACE2 BACH1 BAMBI BBLN BBS12 BCAS1 BCHE BCKDHB BCL2L15 BCL6 BCO2 BDKRB2 BFSP1 BICDL1 BIN1 BKGD BLNK BLVRB BNIP3 BOLA1 BRI3 BSPRY BTC C10orf90 C18orf32 C1QL3 C1orf115 C1orf116 C1orf56 C21orf91 C2CD2L C3 C4BPA C4BPB C5 C5AR2 C6orf132 C9orf152 CA11 CA12 CA2 CA9 CAB39L CABCOCO1 CABYR CACNA1D CACNA2D3 CACNB4 CADM3 CALCRL CAMK2N1 CAPN5 CAPN8 CARD6 CASP1 CASP4 CASP9 CAST CASTOR2 CAT CATSPERB CCDC149 CCDC33 CCDC38 CCDC51 CCDC68 CCDC69 CCL20 CCN5 CCNDBP1 CCNG2 CCPG1 CD14 CD151 CD38 CD55 CD63 CDA CDC42BPG CDC42EP1 CDC42SE2 CDCA7L CDH1 CDH17 CDK5 CDKN1A CDKN1B CDKN1C CDKN2C CDR2L CDS1 CEACAM1 CEACAM5 CEACAM6 CEBPA CEMIP CERK CES1 CES3 CFAP126 CFB CFD CFH CFHR1 CFHR3 CFI CGN CHCHD10 CHEK2 CHGB CHL1 CHMP4C CHP1 CHRM3 CKMT1A CKMT1B CLCN2 CLEC2B CLMB CLMN CLPP CLTB CLU CNFN CNTN1 CNTNAP2 CNTNAP3B COBL COL4A3 COMTD1 COPE COQ9 CORO2A COX14 COX17 COX5A COX6B1 COX6C COX7A2 COX7B COX7C COX8A COXFA4L3 CP CPE CPEB4 CPLX2 CPS1 CPT2 CPTP CPVL CRACDL CRB1 CRB3 CREB3L4 CREBL2 CRIP1 CRIP2 CRISP3 CRLS1 CRYAB CRYBG1 CRYL1 CSF2RA CST1 CSTA CSTB CTBS CTSC CTSD CTSF CTSO CTSS CTTNBP2 CXADR CXXC4 CXXC5 CYB5A CYB5D2 CYBA CYC1 CYCS CYGB CYP1B1 CYP2S1 CYP39A1 CYP4F11 CYP4F12 CYSTM1 DAP DCAF11 DCAF12 DCTN6 DDAH1 DDC DDIT4L DDR1 DECR1 DEFB1 DENND11 DENND1C DENND2D DEPTOR DGAT1 DHCR24 DHRS1 DHRS2 DHRS7B DKK1 DLD DLG3 DMKN DMRTA1 DMTN DNAJB9 DNAJC30 DNM2 DNPH1 DPM3 DSCAML1 DTX4 DUSP1 DUSP10 DUSP16 DUSP23 DUSP4 DUSP6 DUSP8 DVL1 DXO DYNLRB1 ECI1 EDARADD EEF1A2 EFNA1 EFNB1 EGF EGFL7 EGLN3 EGR1 EHF ELAPOR1 ELF3 ELMO1 ELOVL3 EMC6 EML2 EMP2 EN2 ENPEP ENTPD2 EPB41L4A EPCAM EPHA1 EPHA7 EPHB6 EPHX1 EPSTI1 ERBB3 ERBB4 ERRFI1 ESRP1 ESRRA ETFBKMT ETFRF1 ETHE1 ETV4 EVA1C EXOC3L4 EXOSC5 EYS F11R F13B F2 F5 F7 FA2H FAAH2 FAM107B FAM110C FAM131B FAM13A FAM156A FAM174A FAM50B FBLN5 FBXO2 FBXO8 FBXW2 FCGBP FCSK FETUB FGA FGB FGFBP1 FGFR2 FGFR3 FGG FGL1 FIBCD1 FILIP1 FIS1 FLRT3 FLYWCH2 FMO4 FMO5 FOLR1 FOS FOSB FOXA1 FOXD2 FOXO4 FRAT2 FRK FRMD3 FRMD4B FRY FTL FURIN FXYD2 FZD4 GABARAPL1 GABARAPL2 GABRA3 GAL3ST1 GALNT3 GALNT4 GALNTL6 GAREM1 GARIN5A GATD3 GATM GBP2 GBP3 GCAT GCH1 GCNT2 GDA GDF15 GDPD5 GFER GGCX GJB1 GJB2 GLRB GLRX GLUD2 GLUL GMDS GNG11 GNPTG GOT1 GPR108 GPR141 GPR160 GPR37 GPRC5A GPX1 GPX2 GPX3 GRAMD1C GRAMD2A GRAMD4 GRB7 GRHL1 GRHL3 GSDMC GSKIP GSN GSTA1 GSTA2 GSTK1 GSTM4 GTPBP1 GUCY1A2 H1-2 H2AC6 H4C8 HAGH HAL HAO1 HBEGF HDAC9 HES1 HEXIM1 HEXIM2 HGD HGF HHEX HHIPL2 HIBADH HID1 HIGD1A HIGD2A HILPDA HKDC1 HLA-C HLA-DMB HMGN3 HMGN5 HNF4G HNMT HOOK1 HOXB8 HOXC13 HPD HPX HSBP1L1 HSCB HSPA1B HSPA1L HSPB8 HTATIP2 HTR1B HYAL1 ICA1 ID1 ID4 IDH2 IDH3A IER2 IER3 IER5L IFI27 IFI35 IFI6 IFIH1 IFIT1 IFIT2 IFITM2 IGFBP1 IGFBP2 IGFBP5 IGSF8 IKZF2 IL18 IL1R2 IL20RB IL22RA2 ING4 INHBB INSL4 IRF2BP1 IRF6 IRS2 ISG20 ITGB2 ITGB4 ITIH2 ITIH5 JADE2 JAK2 JHY JUNB JUP KAZALD1 KBTBD3 KCNB1 KCNE3 KCNJ16 KCNJ2 KCNK3 KCNK5 KCNN4 KCNT2 KCNV1 KCP KIAA0040 KIAA0513 KIAA1217 KIF13B KLC4 KLF2 KLF8 KLRC2 KNDC1 KNG1 KRT10 KRT18 KRT19 KRT4 KRT6A KRT8 LACTB2 LAMB3 LAMTOR5 LANCL1 LBP LCN2 LCP1 LDHD LFNG LGALS3 LGALS3BP LGR4 LGR6 LGSN LHX8 LHX9 LIFR LIMA1 LIMK1 LIPE LIPH LLGL2 LMF2 LMO7 LMTK3 LONRF3 LRAT LRATD2 LRG1 LRP10 LRPAP1 LRRC66 LSM10 LSR LXN LY6E LYSMD1 MAGEA3 MAGEA6 MAGI3 MAL2 MAMLD1 MAN2B1 MANSC1 MAOA MAP1LC3C MAP2 MAP2K3 MAP3K1 MAP3K5 MAPK4 MAPRE3 MARCHF9 MARCOL MARK1 MARVELD3 MAST4 MAT1A MB MCF2L MCRIP2 ME1 MED16 MEGF9 MFAP5 MGAM MGAT4A MGLL MGMT MGST2 MGST3 MIA2 MICOS10 MIF MILR1 MISP MISP3 MKNK2 MLLT3 MLXIPL MMP24OS MMP28 MMP7 MPC1 MPC2 MPG MPI MPP7 MPZL2 MPZL3 MRAP2 MRPL36 MRPL43 MRPS18A MSLN MSRB1 MST1R MSX2 MUC1 MUC13 MUC16 MUC5AC MUC5B MUCL3 MXI1 MYCBP MYCL MYDGF MYEOV MYH14 MYLIP MYO18A MYO1D MYO5B MYO5C MYOM2 MYORG NAALADL2 NAMPT NAXE NBL1 NCALD NCAM1 NCKAP5L NCKIPSD NCMAP NCOA7 NDRG1 NDUFA1 NDUFA11 NDUFA2 NDUFA3 NDUFAF3 NDUFB10 NDUFB5 NDUFS2 NDUFS5 NDUFS6 NDUFS7 NECAB3 NECTIN4 NET1 NFS1 NHERF2 NHP2 NIBAN1 NIPAL3 NME2 NMNAT2 NOMO2 NOSTRIN NOX1 NPL NPY1R NR0B1 NR1H4 NR2F2 NR4A1 NR4A2 NRG4 NTS NUDT8 NUPR1 NYAP1 OAF OAS1 OGDH OLAH OLFML1 OMA1 ONECUT2 OPN3 OR51E1 ORAI3 OSCP1 OSGIN1 OSGIN2 OSR2 P2RY1 PAIP2 PALMD PANK1 PAPSS2 PARM1 PARP9 PAX7 PBXIP1 PCCB PCDH10 PCDH7 PCDHA12 PCDHAC1 PCMTD1 PCSK9 PDCD4 PDE3A PDE4DIP PDHB PDK4 PDLIM1 PDLIM5 PDZK1 PDZK1IP1 PECAM1 PECR PET100 PEX11A PGK1 PGPEP1 PI3 PIGP PIM3 PIP PITPNC1 PITX1 PKIB PKP2 PKP3 PLA2G4A PLAAT4 PLAUR PLCD3 PLCH1 PLCXD3 PLD1 PLEKHF2 PLEKHH2 PLIN1 PLLP PLPPR2 PLS1 PLSCR4 PLXNA2 PLXNB1 PLXND1 PNPLA2 PNPLA4 POC1B PODXL2 POF1B POLD4 POLR2L PPARGC1A PPBP PPIC PPL PPM1L PPOX PPP1R1C PPP1R35 PRDX5 PRELID1 PRR15 PRR15L PRR5L PRRG4 PRSS3 PRUNE2 PSAPL1 PSG4 PSMB10 PSMB8 PSME1 PTAFR PTGR2 PTGS1 PTGS2 PTK2B PTPMT1 PTPRB PTS PYM1 QPRT RAB15 RAB17 RAB1B RAB20 RAB26 RAB32 RAB37 RAB3A RAB3D RAB3IP RAB5IF RABGGTA RABL3 RAET1E RAET1G RALGAPA2 RAP1GAP RAPGEF5 RAPH1 RARRES1 RASL11A RASSF6 RASSF9 RBFOX3 RBP4 RDH10 RDH13 RELL2 RERG RGCC RGL1 RGS14 RHOBTB1 RHOBTB3 RHOF RHOU RHOV RIMKLA RINL RIPK4 RNASE4 RNF123 RNF144B RNF212 RNF43 RNF44 RORC RPS10-NUDT3 RPS6KA2 RPUSD1 RREB1 RTN4RL2 RUMY1 RYR2 S100A14 S100A16 S100A4 S100A6 S100A9 S100P SAA1 SACK1A SACK1E SACK1H SAMD12 SAT1 SCARA3 SCARA5 SCEL SCNN1A SCOC SDCBP2 SDF2L1 SDHD SDR42E1 SDSL SELENBP1 SELENOK SELENOP SEMA3B SEMA3D SEMA3F SEMA4G SENP8 SERINC2 SERINC5 SERPINA1 SERPINA6 SERPINB1 SERPINB3 SERPINB8 SERPINF2 SERPINI1 SESN3 SFTPD SGPP2 SGSM1 SH3BGRL2 SH3PXD2A SH3TC2 SHC1 SHROOM3 SIDT1 SLAIN1 SLC10A1 SLC12A2 SLC15A2 SLC16A4 SLC16A6 SLC16A7 SLC18B1 SLC1A1 SLC1A2 SLC22A23 SLC23A2 SLC25A1 SLC25A5 SLC25A6 SLC27A2 SLC29A2 SLC29A3 SLC2A13 SLC2A3 SLC39A8 SLC40A1 SLC41A2 SLC41A3 SLC44A3 SLC44A5 SLC45A1 SLC46A3 SLC48A1 SLC4A11 SLC5A9 SLC67A1 SLC7A2 SLC7A7 SLC7A8 SLCO1B1 SLCO1B3 SLCO2B1 SLITRK6 SLPI SMARCD3 SMIM26 SMOC1 SNCA SNCG SNTB1 SORBS1 SORL1 SOWAHB SOX6 SOX9 SPACA9 SPAG4 SPATA17 SPATA31H1 SPATA6L SPDEF SPINK13 SPINT1 SPINT2 SPNS2 SPP1 SPRY3 SPRY4 SPTLC3 SPTSSA SPTSSB SPX SRGAP3 SRGN SSH3 SSR4 ST3GAL1 ST3GAL5 ST6GALNAC1 ST8SIA4 STARD10 STC1 STEAP1 STEAP2 STK31 STMN2 STN1 STS SULT2B1 SUPT4H1 SUSD4 SVEP1 SYBU SYNGR2 SYNGR3 SYNPO2 SYVN1 TAF13 TAPBPL TBC1D10A TBC1D30 TBC1D8B TBX19 TC2N TCAF1 TCN1 TCN2 TENT5A TESC TF TFAP2C TFPI TFPI2 TGFA THEM5 THTPA TIGD2 TIMM10 TJP3 TLE2 TLE5 TLE6 TLR1 TLR3 TLR5 TM4SF20 TM4SF4 TM7SF2 TMC4 TMC5 TMC6 TMC8 TMCO4 TMEM139 TMEM141 TMEM147 TMEM169 TMEM187 TMEM205 TMEM230 TMEM45A TMEM59 TMEM81 TMEM92 TMPRSS15 TMT1A TMT1B TMTC2 TNFSF10 TNFSF13 TNFSF15 TNNC1 TNS2 TOMM7 TOX3 TP53I11 TP53INP2 TPCN1 TPD52L1 TPRG1 TRABD TRAPPC14 TRIB1 TRIM2 TRIM22 TRIM29 TRIM31 TRIM8 TRPT1 TSC22D1 TSPAN13 TSPAN7 TTC39A TTC39B TTC39C TTC9 TTLL6 TXNIP TXNRD2 UBA7 UBL5 UBXN10 UCP2 UGT1A6 UGT1A7 UGT2B15 UGT2B4 UNC13A UNC13D UPK1B UPK3B UQCR10 UQCR11 UQCRB UQCRQ USH1C VAMP8 VAV1 VAV3 VEGFB VEPH1 VIL1 VPS51 VSIG10L VSIR VSTM2L VTN VWA5A VWA7 WBP2 XBP1 XK YDJC YIPF1 ZBTB7B ZC3H12A ZFP36 ZHX2 ZNF205 ZNF219 ZNF385A ZNF467 ZNF579 ZNF581 ZNF616 ZNF703 ZNF704 ZNF718 ZNF862 ZNF879 ZSWIM1
Column: 41419_2026_9078_MOESM9_ESM.xlsx-DEG-down-GeneSymbol

Paper: PMC13631240
